Source: Rummagene, which extracts columns of genes from supplementary tables. Genes are given as human symbols even where the study used another organism, and not in the table's order.

Genes (9): COL4A1 CXCL8 ESM1 HSPA1A HSPA6 MMP1 STC1 TAGLN TPM2
Column: jir-16-1949.nxml--Gene_Name
Caption: HSPA6, HSPA1A, COL4A1, CXCL8, TPM2 and TAGLN. The sequences for primers are listed in **Table 2**  Primer SequencesCOL4A1CYRABSTC1CXCL8TPM2TAGLNMMP1ESM1HSPA6HSPA1A

Paper: PMC10167994
